Source: Rummagene, which extracts columns of genes from supplementary tables. Genes are given as human symbols even where the study used another organism, and not in the table's order.

Genes (13): ALKBH5, FTO, HNRNPC, METTL14, METTL3, RBM15, VIRMA, WTAP, YTHDC1, YTHDC2, YTHDF1, YTHDF2, ZC3H13
Column: 41598_2022_Article_6744.nxml--Gene
Caption: volcano plots. The differential expression of all m6A-related genes can be found in Table **1**  Differential expression of m6A-related genesMETTL3METTL14WTAPKIAA1429RBM15ZC3H13YTHDC1YTHDC2YTHDF1YTHDF2HNRNPCFTOALKBH5

Paper: PMC9054816
